Paper: PMC8261165 (part 6 of 6)
Source: Rummagene, which extracts columns of genes from supplementary tables. Genes are given as human symbols even where the study used another organism, and not in the table's order.

Column: mmc4.xlsx-Module_gene_list-V133
Genes (23): ACOT11, ARID5A, BAHD1, BRD3, CIPC, COQ4, CYFIP2, HLA-DPA1, KDM5B, KIF18B, MCM2, MRPL21, PDP1, PMVK, POLR2B, PRAM1, PXYLP1, RBBP5, RNF135, SLC22A4, TERF2, UQCRC1, ZSWIM6

Column: mmc4.xlsx-Module_gene_list-V134
Genes (20): ABCA8, CAT, CLEC9A, ECE2, GXYLT1, HINFP, ICAM3, KIF15, KNL1, MEX3A, PGD, POLR2H, PPA2, PPM1B, PRKCSH, RBPJ, SHTN1, TMEM87A, TRAF3IP3, ZNF263

Column: mmc4.xlsx-Module_gene_list-V135
Genes (21): ATP6V1H, C2CD4C, CCT8, CD52, CDA, CLC, COQ2, FAAH2, GMFG, HJURP, NAA20, NOP16, NSA2, NSL1, PBK, RBM3, RBPJ, SCAMP3, SF3B2, SNX19, USP35

Column: mmc4.xlsx-Module_gene_list-V136
Genes (20): AFTPH, AGK, B3GAT3, CD300LF, CIAO3, COPS4, DFFB, ERLEC1, GXYLT2, ING2, NAA10, NDRG1, OR2J2, OSCAR, POLR2D, SELPLG, SGK1, TRIP13, UQCR10, WDR18

Column: mmc4.xlsx-Module_gene_list-V137
Genes (19): ATPAF1, BLOC1S5, CCT2, CFP, CHL1, DYM, E2F7, FNTB, GGCT, GINS2, LENG1, LMO2, MANBAL, SNIP1, SPECC1L, STEEP1, UNG, VOPP1, ZNF202

Column: mmc4.xlsx-Module_gene_list-V138
Genes (19): ALDH2, ARHGAP15, CCNB2, DHFR2, GAB1, IL1RN, LSG1, MIER2, MON2, MRPS12, PARK7, RAB3D, ROCK2, SRGN, TFCP2, TMEM156, ZNF791, ZNF875, ZNHIT3

Column: mmc4.xlsx-Module_gene_list-V139
Genes (17): C12orf43, CCNB1, CNDP2, CSRNP2, DYNC2I1, ETFB, FAM76A, FGL2, HSD17B4, IL13RA1, NOP10, RC3H2, SLC5A7, STS, TIMP2, TM6SF1, TRNAU1AP

Column: mmc4.xlsx-Module_gene_list-V140
Genes (17): BNIP2, C1orf122, CLEC4E, CPOX, E2F2, FAM43A, FBXO43, GINS1, ID2, LCLAT1, MRPS33, MTG1, NCF2, P2RX5, PRORP, PUS3, UBE2Z

Column: mmc4.xlsx-Module_gene_list-V141
Genes (16): C1QTNF6, CCDC127, CLP1, CTSH, DNAAF10, FAM120B, GPATCH2, KLHL8, MED6, NOP56, OR2W1, PICALM, RFC4, RNASEH2A, TCEAL8, TM2D3

Column: mmc4.xlsx-Module_gene_list-V142
Genes (16): ADGRL3, ANXA1, AP4E1, ATG14, CFL1, CLASRP, COG7, CTNNB1, CYFIP1, E2F8, GINS4, GTF2F2, HELZ, NDUFS7, SLC22A15, TNFRSF10B

Column: mmc4.xlsx-Module_gene_list-V143
Genes (18): ADGRL2, BASP1, BTG1, DPP3, KIR2DS3, MPEG1, MRPL32, NCOA5, NOC4L, NPL, OSTF1, OXSR1, PLP2, PSIP1, SEC22A, SF3B5, TUBG1, UBP1

Column: mmc4.xlsx-Module_gene_list-V144
Genes (17): CD48, DPH3, GRAMD2B, HLA-DRA, KNCN, MED11, MPPED2, MRPS10, PLAUR, PTK2, RAD54L, RCAN1, RDH14, RUVBL2, STK4, TIPIN, TTC33

Column: mmc4.xlsx-Module_gene_list-V145
Genes (17): AAR2, AIP, CENPU, CHURC1, CMAS, DCTPP1, FRMD4B, GON7, IGSF6, KIF20B, LRP1B, PLEKHA7, R3HCC1, RNF114, SCYL2, SVIL, SYK

Column: mmc4.xlsx-Module_gene_list-V146
Genes (16): API5, CALM1, CXCR5, EFHD2, FH, IL4, LCN2, MED28, MPHOSPH6, NLRP12, SLC25A46, SYT8, TMBIM1, UBE2C, VPS4B, ZNF658

Column: mmc4.xlsx-Module_gene_list-V147
Genes (17): ABCB4, BPI, BRIX1, GABRE, GTF2A2, HMOX1, ICAM2, MEGF9, MYL6, NAA38, PLCB3, PRPSAP2, PTRH2, RNF166, SYTL3, TKT, VEZT

Column: mmc4.xlsx-Module_gene_list-V148
Genes (15): APOBR, CD93, CFDP1, FASN, FCRL1, GTPBP8, IRF7, JPT1, KCNAB2, MRPS11, MSH2, PSENEN, PTEN, SNX2, ZNF654

Column: mmc4.xlsx-Module_gene_list-V149
Genes (16): BRI3BP, CYLD, F13A1, FCRL2, FERMT3, HIF1AN, HSD17B10, LIAS, MEGF9, NUDT9, OSBPL3, PEX2, SH3BP5L, TRAPPC3, ZNF408, ZNF470

Column: mmc4.xlsx-Module_gene_list-V150
Genes (14): ALDH1A1, CIAO2A, EDC3, F13A1, HLA-A, INTS8, KBTBD8, MELK, NIN, PAM, PCDH20, SLC25A16, SNUPN, VKORC1

Column: mmc4.xlsx-Module_gene_list-V151
Genes (14): ACO1, ARID1A, BAIAP2, BTK, CD14, CFAP298, COMT, FCRL5, MAP1S, MRGPRX3, PLA2G4A, SERPINA1, TMEM131, VSTM1

Column: mmc4.xlsx-Module_gene_list-V152
Genes (14): C14orf132, CEBPA, CLN8, DEPDC1, GATD3, GRIPAP1, HDAC3, HK2, IQGAP3, KCND2, MIB1, MSN, NUDT5, WDR33

Column: mmc4.xlsx-Module_gene_list-V153
Genes (14): ARAP3, ARFRP1, CARS1, COQ9, G6PC3, GPR132, HIGD1A, KCTD21, KYNU, NCAPD2, PGAP2, PPP1R2, SIRPB2, SLC44A5

Column: mmc4.xlsx-Module_gene_list-V154
Genes (13): ARHGEF11, CCDC117, CCR1, CLN6, CSTB, DIDO1, ITGB1, ITGB6, JADE1, POLE2, RAB32, RABEPK, RAD54B

Column: mmc4.xlsx-Module_gene_list-V155
Genes (15): ABCD4, AS3MT, BORA, DCTD, DDRGK1, FPR1, IER5L, LPGAT1, NLGN4Y, PELP1, PILRB, PNRC1, RAB31, USP38, VAMP7

Column: mmc4.xlsx-Module_gene_list-V156
Genes (14): AGPAT2, BABAM2, CEBPD, COPS6, FCGR2B, GPKOW, ISYNA1, KNTC1, MFF, ODF2, PIK3CG, PPP1R3F, RGL1, RTN2

Column: mmc4.xlsx-Module_gene_list-V157
Genes (13): CAMP, CHRM2, DLX2, DTX2, FAM216A, HSP90AB1, IGHMBP2, KCNMB3, MSRB1, PSMB6, SAP30BP, SORT1, TRIM33

Column: mmc4.xlsx-Module_gene_list-V158
Genes (13): CCT6A, DNASE1, ELP6, GMFB, GNA13, MYH9, PTH2R, RGL4, RNF4, RNF7, SIGLEC7, TBL1XR1, UBE2S

Column: mmc4.xlsx-Module_gene_list-V159
Genes (13): ARAP2, CFAP20, DDA1, HEPH, IRF2BPL, KIF20A, KIR2DL1, KRI1, PRICKLE3, RBM15B, SEMA4D, SULF2, WAS

Column: mmc4.xlsx-Module_gene_list-V160
Genes (12): AIF1, CD24, ECH1, ENY2, HDGFL3, MAPRE1, MFN2, MYOF, ST3GAL6, SUPT16H, TCFL5, ZMPSTE24

Column: mmc4.xlsx-Module_gene_list-V161
Genes (13): ACTR1A, BCL7A, C3orf38, CIZ1, CSK, CWF19L2, EIF4G1, FCGR2C, KLF4, MCM2, PCDH9, PDCD10, RAB10

Column: mmc4.xlsx-Module_gene_list-V162
Genes (13): ADGRB3, COLGALT2, DDX19A, FPR1, FUT4, IMPA1, MBD6, MGA, MIS18BP1, NCF2, OS9, RHBDD3, SENP3

Column: mmc4.xlsx-Module_gene_list-V163
Genes (14): DPPA4, ERCC6L2, FNDC3A, MNDA, NCF1, PADI2, PTPRR, RNF181, RUNX1, SH3KBP1, USP14, USP2, WDR1, ZSCAN21

Column: mmc4.xlsx-Module_gene_list-V164
Genes (13): EBF1, FCGRT, GCNT1, HPS4, INSM1, KLHL24, KPTN, NDUFS5, PRKAR1A, PSMC1, SELE, SMC2, SUCLG2

Column: mmc4.xlsx-Module_gene_list-V165
Genes (13): ALOX5, BTBD10, CALHM6, DHCR24, FAM20C, GSKIP, MGAT1, NSD1, POLQ, RNF220, SNRPB, SS18L2, ZAP70

Column: mmc4.xlsx-Module_gene_list-V166
Genes (10): ANPEP, CLEC4D, ERICH1, LIMD2, MKI67, RNF40, SCN1A, SET, SSH1, TMUB2

Column: mmc4.xlsx-Module_gene_list-V167
Genes (10): ASCC1, CUX1, HTR1E, NOP14, P3H4, PDGFC, PFKFB4, PPP4R3B, RFC5, SLC68A1

Column: mmc4.xlsx-Module_gene_list-V168
Genes (11): ATOH8, CSF1R, DMKN, MRPL48, NDUFB2, NRGN, PTPRK, RAD23B, RHBDD2, ZNF467, ZNF581

Column: mmc4.xlsx-Module_gene_list-V169
Genes (11): AUH, HLA-DMA, MLF2, MRPL34, PRKCD, RHOG, SLC25A45, TATDN1, THAP1, TK1, TUBG1

Column: mmc4.xlsx-Module_gene_list-V170
Genes (9): ACSS2, EIF3H, FCGR2A, MTOR, PTBP2, RASSF2, RBM4, SLC39A3, TMPO

Column: mmc4.xlsx-Module_gene_list-V171
Genes (9): C1orf50, CHD7, CYBB, DHRS7B, MMP8, RCHY1, RFC3, SAMM50, THTPA

Column: mmc4.xlsx-Module_gene_list-V172
Genes (9): GLTP, IGSF8, KIF14, MMP9, PADI2, PAGR1, PARP4, RPS6, SEC61G

Column: mmc4.xlsx-Module_gene_list-V173
Genes (9): CCDC6, CCR1, CDC123, CPVL, HOXC6, MRPL41, PRDX6, SAC3D1, TPM3

Column: mmc4.xlsx-Module_gene_list-V174
Genes (9): DIPK2A, DMXL2, FKBP14, HOXA9, MIS18A, RUMY1, THYN1, TRIAP1, TSC22D3

Column: mmc4.xlsx-Module_gene_list-V175
Genes (9): AOAH, AP3S2, ARPC5, BEX4, CD302, ENSA, PTGS2, SLC50A1, TAS2R3

Column: mmc4.xlsx-Module_gene_list-V176
Genes (9): ANKRD37, CD53, CHST15, FOXM1, JAML, LHX6, MDP1, ORAI2, PAFAH2

Column: mmc4.xlsx-Module_gene_list-V177
Genes (8): ASTE1, C19orf47, CFD, EXOSC1, FBXO5, FLII, LIMK1, TOR4A

Column: mmc4.xlsx-Module_gene_list-V178
Genes (7): CLEC14A, FANCD2, IMPDH1, RAB22A, SLC11A1, ZNF319, ZNHIT3

Column: mmc4.xlsx-Module_gene_list-V179
Genes (7): CHMP2A, CLEC4A, CPLX2, CPNE3, NME8, ZNF615, ZWILCH

Column: mmc4.xlsx-Module_gene_list-V180
Genes (8): CCNQ, CRYM, GMNN, MTMR6, OTUD1, PSMB2, TENT5A, ZNF467

Column: mmc4.xlsx-Module_gene_list-V181
Genes (6): ACTB, BRIP1, NIT2, PSD3, RRS1, TYMP

Column: mmc4.xlsx-Module_gene_list-V182
Genes (6): ATP6AP1, INHBA, KLHL42, OSBP, PCLAF, SIGLEC9

Column: mmc4.xlsx-Module_gene_list-V183
Genes (7): CDK2AP2, COLGALT1, LILRA6, PRTN3, SIVA1, SP6, WDHD1

Column: mmc4.xlsx-Module_gene_list-V184
Genes (7): CMTM6, FCAR, NDC80, NDUFB8, OR2AG2, TDRD3, TGFBI

Column: mmc4.xlsx-Module_gene_list-V185
Genes (7): BRCA2, CDC6, DDX39A, LILRA5, N4BP1, PHKA2, VPS13A

Column: mmc4.xlsx-Module_gene_list-V186
Genes (7): ACAD9, CDC7, CYB561A3, HAL, KRT17, LILRA2, MSL3

Column: mmc4.xlsx-Module_gene_list-V187
Genes (7): AGA, CD44, LILRA3, LRRC4, SCPEP1, WDR5B, WDR7

Column: mmc4.xlsx-Module_gene_list-V188
Genes (7): CFP, CLPP, COX20, CREB5, FCER1G, MFAP3, ZCCHC12

Column: mmc4.xlsx-Module_gene_list-V189
Genes (7): AQP9, EEF1D, LILRA1, RABAC1, SHISA2, SPI1, UQCRC2

Column: mmc4.xlsx-Module_gene_list-V190
Genes (6): CYP1B1, DDX46, GNL1, RBM39, TMEM176A, UBQLN2

Column: mmc4.xlsx-Module_gene_list-V191
Genes (5): RACGAP1, SNAPC3, TMEM176B, TTC39C, UBE2W

Column: mmc4.xlsx-Module_gene_list-V192
Genes (6): ASPM, CTSS, LACTB, NDUFA3, SMYD3, TCF20

Column: mmc4.xlsx-Module_gene_list-V193
Genes (5): CXCL1, DSE, ITPR1, LCMT1, MTFR2

Column: mmc4.xlsx-Module_gene_list-V194
Genes (5): ALDOA, ERCC6L, PSRC1, SORBS2, TMEM245

Column: mmc4.xlsx-Module_gene_list-V195
Genes (5): CDT1, DDX1, GALNT4, MATR3, SMPDL3A

Column: mmc4.xlsx-Module_gene_list-V196
Genes (6): ADCY9, CKS1B, CSF2RA, MLEC, PEX1, TIGD1

Column: mmc4.xlsx-Module_gene_list-V197
Genes (5): DARS1, FAT3, MCM4, RUNX2, TMEM50A

Column: mmc4.xlsx-Module_gene_list-V198
Genes (5): BST1, CD86, MRPL54, PIK3CB, THOC1

Column: mmc4.xlsx-Module_gene_list-V199
Genes (6): FKBP1A, GNPTAB, INTS13, KCMF1, PID1, PRIM1

Column: mmc4.xlsx-Module_gene_list-V200
Genes (5): CD3E, DESI2, MLLT10, RAD51AP1, RANBP9

Column: mmc4.xlsx-Module_gene_list-V201
Genes (6): CCDC66, CD3G, KLHL6, S100A9, SMC3, ZNF471

Column: mmc4.xlsx-Module_gene_list-V202
Genes (6): ATP1A1, ATP6V1C1, CSF2RB, CTSV, SLC7A7, UTP14C

Column: mmc4.xlsx-Module_gene_list-V204
Genes (5): ATP6V1B2, DDX31, DOCK5, GGH, GNA11

Column: mmc4.xlsx-Module_gene_list-V205
Genes (5): CAMSAP1, FANCI, LARGE1, MDH2, TXN

Column: mmc4.xlsx-Module_gene_list-V206
Genes (6): E2F7, FAIM, MRPL43, PMPCA, SELENOT, TSHR

Column: mmc4.xlsx-Module_gene_list-V207
Genes (6): EPB41L3, GPRASP1, HCLS1, HTATSF1, ICOSLG, POLR1H

Column: mmc4.xlsx-Module_gene_list-V208
Genes (5): GOSR2, MTMR11, PRRT1, QPCT, TUBA1A

Column: mmc4.xlsx-Module_gene_list-V210
Genes (6): CKS2, DBT, GTF2H5, NFE2, USP9X, ZSCAN2

Column: mmc4.xlsx-Module_gene_list-V211
Genes (6): CHST11, CUL1, LAMTOR3, PAX5, TPP2, WDR76

Column: mmc4.xlsx-Module_gene_list-V213
Genes (6): CR1, HMMR, NOX1, NUDT21, PRR13, RAP1GDS1

Column: mmc4.xlsx-Module_gene_list-V214
Genes (6): PLD2, PROK2, RNPS1, RXRA, TBK1, WDR6

Column: mmc4.xlsx-Module_gene_list-V215
Genes (6): CCDC34, FNTA, MRFAP1L1, PEX5L, PPP2R5A, TSLP

Column: mmc4.xlsx-Module_gene_list-V216
Genes (6): ASGR1, IRS4, KIFAP3, PRTFDC1, SUN2, TMEM97

Column: mmc4.xlsx-Module_gene_list-V217
Genes (5): ASGR2, HNRNPA0, KIRREL2, METTL13, ZDHHC3

Column: mmc4.xlsx-Module_gene_list-V218
Genes (5): EEF2, LMNB1, MED19, RTN4, SH2D1A

Column: mmc4.xlsx-Module_gene_list-V219
Genes (5): CD177, KIF11, LPCAT3, MLH1, ZMYM4

Column: mmc4.xlsx-Module_gene_list-V220
Genes (6): CCDC14, CCDC32, CD7, FES, MON1B, SSX4

Column: mmc4.xlsx-Module_gene_list-V221
Genes (5): CD2, DNPH1, HDDC3, PTTG1, YIPF4

Column: mmc4.xlsx-Module_gene_list-V222
Genes (6): ARIH1, LARP1, LGALS2, NR5A1, OLFM4, TRRAP

Column: mmc4.xlsx-Module_gene_list-V223
Genes (6): CCR9, ELAC2, FKBP2, PADI4, PFDN1, RAB1A

Column: mmc4.xlsx-Module_gene_list-V224
Genes (6): CD9, CHRM2, CISH, KIDINS220, MGMT, UHRF1

Column: mmc4.xlsx-Module_gene_list-V225
Genes (6): DDIAS, HCFC1, NAE1, SLC8A1, TYROBP, WNT5B

Column: mmc4.xlsx-Module_gene_list-V226
Genes (5): EDF1, GPR84, HEXB, PRPS1, SHTN1

Column: mmc4.xlsx-Module_gene_list-V228
Genes (5): ABCA13, CHMP4A, LMO2, NDUFB3, PHB2

Column: mmc4.xlsx-Module_gene_list-V229
Genes (5): DDT, GNA15, LGALS3, TACC3, ZNF211

Column: mmc4.xlsx-Module_gene_list-V230
Genes (5): APOBEC3A, BCL11B, PRPF8, SLC49A4, SMARCAL1

Column: mmc4.xlsx-Predictive_modules-V1
Genes (11): B3GNT5, BCAP31, CDKN2C, CLEC10A, CTSH, CXCL3, HSPA6, PTGS2, RARA, SNX14, VDR

Column: mmc4.xlsx-Predictive_modules-V2
Genes (11): ADGRE1, B3GNT5, FZD1, GASK1B, H1-0, NDUFB9, RASGRP4, RNASE4, SLC11A1, SLC7A7, SNX13

Column: mmc4.xlsx-Predictive_modules-V3
Genes (11): BEX1, CD36, CEBPA, FOS, JAML, PGD, PSAP, STRN3, TFEC, TMEM160, WLS

Column: mmc4.xlsx-Predictive_modules-V4
Genes (11): CD14, CSF2RA, CTSB, DOCK5, DPYD, JAG1, MAP3K2, NDUFB7, PDGFC, PROK2, SLC31A2

Column: mmc4.xlsx-Predictive_modules-V5
Genes (11): ACAP2, ARRB2, BPI, CD4, CTSD, FCER1A, FOS, LPCAT2, MGAM, SLC4A1, TBCB

Column: mmc4.xlsx-Predictive_modules-V6
Genes (11): ARRB1, CA2, CD68, CSF1R, DDT, EMILIN2, FAM20C, LY96, MED1, SGMS2, TLR2

Column: mmc4.xlsx-Predictive_modules-V7
Genes (11): ARHGEF10L, CACNA2D3, CLEC5A, FZD2, NLRP3, NPC2, PTX3, RASA2, SCAND1, SORT1, SULF2

Column: mmc4.xlsx-Predictive_modules-V8
Genes (11): AP1S2, APRT, AQP9, CA2, IL1B, REL, RETN, RXRA, SLC11A1, TLR8, TNFSF13B

Column: mmc4.xlsx-Predictive_modules-V9
Genes (11): ABCB6, ANPEP, CLEC11A, CTSB, DUSP6, DYRK1A, LTBR, PRELID1, SORT1, SPI1, STEAP4

Column: mmc4.xlsx-Predictive_modules-V10
Genes (11): CDH1, CREBBP, CSGALNACT1, CTSS, DUSP1, FAM20C, PGD, PTGS2, SLC22A4, SRM, TBXAS1

Column: mmc4.xlsx-Predictive_modules-V11
Genes (9): ADAM9, CSF3R, DAPK1, FBXW7, GAA, IL1R2, MGST1, PSMB3, TNFRSF1B

Column: mmc4.xlsx-Predictive_modules-V12
Genes (7): CXCL8, DUSP3, LPCAT2, LRRK2, RRAGD, SLC14A1, TUFM

Column: mmc3.xlsx-D1G1_D0_adjP_0_05-Unnamed_0
Caption: blood taken at 1-, 3-, and 7-days post vaccination. Differentially expressed genes were identified (**Table S2**)  Table S2. Transcriptomics analysis raw dataSheet 1 contains count data for each patient at each time point examined. Sheet 2 contains patient descriptors and read depth and rate of target detection. Sheets 3 and 4 contain DE gene lists for adults (sheet 3) and adolescents (sheet 4) comparing those vaccinated with 7.5X1010 vp ChAd63-KH to pre-vaccination baseline
Genes (463): ABCC5, ABTB2, ACOT9, ACP2, ADA2, ADAR, ADPRH, AGPAT3, AGRN, AKR7A3, ALG11, AMER1, ANKFY1, APBB1, APOBEC3A, APOL6, ARHGEF10L, ARK2N, ARSB, ASGR2, ATF3, ATF5, ATP10D, ATP8B4, BATF3, BBOF1, BCAT1, BLTP1, BLVRA, BST2, BTK, C1GALT1, C1QA, C1QB, C1QC, C21orf58, C3AR1, C5, C9orf72, CA4, CAMK1D, CAPG, CAPN3, CARD6, CASP1, CASP10, CASP7, CASTOR2, CBR1, CBX7, CCDC125, CCL2, CCL5, CCL8, CCR1, CCRL2, CCSER1, CD164, CD207, CD300A, CD300E, CD3G, CD7, CD74, CD86, CDC73, CDK17, CDKN1A, CEACAM1, CENPV, CFB, CGAS, CHML, CHMP5, CHP1, CIMAP1B, CLMB, CLPP, CMKLR1, CMPK2, CMTR1, CNP, CPD, CPEB2, CPEB3, CPED1, CRTAM, CSRNP1, CST3, CTNND1, CTSL, CTSO, CTSS, CTSZ, CTTNBP2NL, CXCL17, CYBB, DAGLA, DALRD3, DCLRE1C, DDX60, DDX60L, DENND1A, DHRSX, DHX58, DISC1, DNAJC13, DOCK4, DOCK8, DPEP3, DRAM1, DTX3, DTX3L, DUSP5, DYNLT1, EEPD1, EHD4, EIF2AK2, EIF3F, ELAPOR1, EOMES, EPB41L3, EPHB2, EPN2, EPSTI1, ERICH1, EXOC3L4, EXT1, FADS1, FANCL, FAP, FAR2, FBXO39, FBXO6, FCER1G, FCMR, FCN1, FFAR2, FGD2, FGL2, FKBP9, FMNL2, FNIP2, FOXD4L5, FOXD4L6, FPR3, FRMD3, GALM, GANC, GAS6, GBA1, GBP4, GCH1, GCNT2, GFI1, GIMAP8, GLCCI1, GNA15, GNB4, GNS, GPA33, GPR157, GPR84, GPT2, GRAMD1B, GRAMD1C, GRK3, GSTM2, GTPBP1, GTPBP2, GZMM, H1-6, H3C11, HAL, HELZ2, HERC5, HERC6, HES4, HESX1, HLA-B, HLA-DRB1, HPSE, HSH2D, IDH1, IDO1, IFI16, IFI27, IFI30, IFI35, IFI44, IFI44L, IFI6, IFIH1, IFIT1, IFIT2, IFIT3, IFIT5, IFITM1, IFITM3, IKZF3, IL15RA, IL1RN, IL27, INAFM1, IRF7, IRF8, IRS2, ISG15, ISG20, ITGB4, JAK2, KCNMB1, KDM1B, KIAA1958, KLRB1, KPTN, KYNU, LACC1, LAMP3, LAP3, LDLR, LGALS2, LGALS3BP, LGALS4, LGALS9, LILRB1, LIMD2, LMNB1, LMOD1, LTBP3, LY6E, LYSMD2, MAFB, MAGEF1, MAP1LC3A, MAP3K6, MAPK13, MDK, MEGF6, MFAP3, MFGE8, MILR1, MLKL, MOB1A, MOB3C, MOV10, MPZL3, MR1, MRPS6, MS4A14, MS4A4A, MS4A6A, MS4A7, MSR1, MT2A, MX1, MX2, MYD88, MYO7B, NADK, NAGK, NAPA, NATD1, NCEH1, NCF1, NECAB2, NFATC3, NMI, NOS1AP, NPC2, NR4A1, NSDHL, NTNG2, NUB1, OAS1, OAS2, OAS3, OASL, OBSCN, OR52B6, OR52H1, OR52K1, OR52K2, P2RY6, P3H4, PANX2, PARP10, PARP11, PARP12, PARP14, PARP9, PCGF5, PDE7A, PEA15, PECAM1, PGAP1, PHF11, PI4K2B, PIK3AP1, PLA2G12A, PLA2G4A, PLA2G6, PLAC8, PLEKHO1, PLSCR1, PML, PNPT1, POLK, POM121C, PPDPF, PPM1K, PPP2R3B, PRCP, PRDX2, PRKCE, PRKCH, PRKDC, PROK2, PRRT1, PSMA1, PSMB9, PSME2, PTOV1, PTP4A1, PYHIN1, QDPR, RAB37, RAB39A, RAB3IL1, RASGEF1B, RBM43, RGL1, RIGI, RIN2, RIPK2, RNF213, RNH1, RPL4, RPS4X, RRAS, RSAD2, RSPH14, RSPH9, RSRP1, RTL5, RTP4, RUBCN, RUFY4, SAMD4A, SAMD9, SAMD9L, SAMHD1, SAT1, SCARB2, SCN5A, SCO2, SDC2, SDC3, SDK2, SEC61A2, SERPINB9, SERPING1, SETX, SGK1, SHFL, SHISAL2A, SHTN1, SIGLEC1, SIL1, SKI, SLC22A15, SLC27A3, SLC29A2, SLC2A4RG, SLC43A1, SLC49A3, SLC9A9, SLFN11, SORT1, SP100, SP110, SP140, SPART, SPATS2L, SPDYE4, SPP1, SPTBN1, SPTLC2, SQOR, SRC, SRGAP2, SRGAP2B, ST3GAL5, STAC3, STARD4, STAT1, STAT2, STEAP4, STMN3, STX11, TAF5L, TAP2, TAS2R31, TASL, TBC1D8, TCN2, TDRD7, TENT5A, TFEC, TLR7, TMED9, TMEM120A, TMEM123, TMEM140, TMEM204, TMEM268, TMEM60, TNFSF10, TNFSF13B, TOR1B, TOX2, TRANK1, TREX1, TRIM14, TRIM21, TRIM22, TRIM26, TRIM38, TRIM5, TRIM56, TRIM6, TRIM9, TTC21A, TYMP, UBALD1, UBE2L6, UBE4B, UBQLNL, UNC93B1, USP18, UTRN, VAMP5, VPS51, VSIG10L, WARS1, WSB1, WWC2, XAF1, XRN1, ZBP1, ZCCHC2, ZDHHC7, ZFYVE26, ZNF366, ZNF626, ZNF683, ZNF684, ZNF793, ZNF827, ZNF853, ZNFX1, ZNG1A, ZNG1B

Column: mmc3.xlsx-D1G2_D0_adjP_0_05-Unnamed_0
Genes (912): ABAT, ABCA2, ABCB1, ABCB4, ABCC5, ABCG2, ABHD5, ABL2, ABTB1, ACAD8, ACOT9, ACP2, ADAM22, ADAMTS1, ADAMTS10, ADAMTS5, ADAP2, ADAR, ADGRE3, ADHFE1, ADPRH, AGAP1, AGPAT1, AGPAT2, AGPAT3, AGRN, AKIRIN1, AKT3, ALDH4A1, ALDH9A1, ALG1, ALG11, AMER1, ANGPT1, ANKFY1, ANKLE2, ANKRD13B, AP1S3, AP2A1, APOBEC3A, APOBEC3B, APOBEC3F, ARAP3, ARHGAP35, ARHGEF12, ARL2, ARL6IP6, ARMC2, ARMCX3, ARPC5, ARRB1, ARVCF, ASGR2, ASPRV1, ATF3, ATF5, ATG101, ATOSA, ATOX1, ATP11B, ATP13A1, ATP2A2, ATP2B4, ATP5IF1, ATP6V0D1, ATP8B3, AUH, B4GALT7, BAIAP3, BAK1, BBOF1, BBS2, BCL11A, BLNK, BLVRA, BMERB1, BMX, BNC2, BRAF, BRCC3, BRD3, BRD4, BST2, BTBD19, BTK, C11orf24, C12orf75, C1QA, C1QB, C1QC, C1QTNF6, C1orf21, C2, C3AR1, CA12, CA4, CACNA1I, CACNB3, CADM1, CAPG, CAPN10, CARD6, CARMIL1, CASP3, CASP7, CASTOR2, CBLN3, CBR1, CBX1, CBX7, CCDC125, CCDC157, CCDC183, CCDC186, CCDC57, CCL2, CCL3L3, CCL5, CCN2, CCNDBP1, CCNI, CCNY, CCR1, CCRL2, CCSER1, CD180, CD1C, CD22, CD226, CD300C, CD300E, CD40, CD68, CD72, CD74, CD79A, CD79B, CD83, CDAN1, CDC27, CDC50B, CDH2, CDK18, CDKN1A, CEACAM1, CENPV, CEP19, CEP41, CEP57L1, CERK, CFAP36, CFB, CFH, CHP1, CIMAP1B, CLCN7, CLTCL1, CMKLR1, CMPK2, CNNM3, CNP, COL6A1, COL6A2, COLQ, COMMD9, COPS3, COPS7A, COPS8, CORO2B, CORO6, COX5A, CPD, CPED1, CR2, CREB1, CRYGS, CSRNP1, CSRP1, CSTB, CSTF2T, CSTPP1, CTDSP2, CTNND1, CTSH, CTSL, CTSO, CTSW, CTSZ, CXCL10, CXCL17, CYB561A3, CYBA, CYBB, CYCS, CYFIP1, CYP2E1, DAGLA, DALRD3, DCUN1D2, DDB1, DDX60, DDX60L, DENND11, DENND2B, DERL1, DHCR24, DHRSX, DHX58, DISC1, DLG5, DMC1, DNAJC7, DNASE1L1, DNPEP, DOCK4, DOCK8, DPEP2, DPH2, DRAM1, DTX3L, DUSP1, DUSP6, DYNLT4, DZIP3, EBF1, EEF1A1, EEPD1, EGLN1, EIF1B, EIF2AK1, EIF2AK2, EIF3L, EIF4B, ELN, ELOVL4, EMP3, ENO2, EOMES, EPB41L3, EPC2, EPDR1, EPHB2, EPS15L1, EREG, ETFB, ETV5, EVA1C, EXOC4, F2R, FAM174A, FAM20A, FAM217B, FAM24B, FAM3C, FANCB, FANCL, FAP, FASLG, FBXO39, FBXO6, FCER1G, FCER2, FCN1, FCRL1, FCRL5, FFAR2, FFAR3, FGD2, FGD6, FGFBP2, FGGY, FGL2, FKBP5, FKBP9, FLT3, FUOM, FXR2, GABARAPL1, GALK1, GAPVD1, GAS6, GBA1, GBP4, GCH1, GCNT2, GDI1, GFI1, GHITM, GIGYF2, GIMAP8, GLCCI1, GM2A, GMDS, GNA15, GNB4, GNE, GNG10, GNG8, GNLY, GNS, GOLGA7, GOLGA8B, GOLM2, GORASP1, GPR146, GPR157, GPR84, GPT2, GRAMD1B, GRAMD1C, GSDME, GTF2F1, GTPBP1, GTPBP2, GTPBP4, GZMA, GZMM, H2AZ1, H2BC18, HADHA, HAL, HAPLN3, HARS2, HAX1, HBZ, HDLBP, HECTD1, HELZ2, HERC5, HERC6, HES4, HESX1, HIPK1, HLA-A, HLA-DMB, HLA-DRB1, HMGB1, HMGN2, HNRNPF, HNRNPR, HOPX, HOXA1, HS3ST1, HSH2D, HSPA14, HSPA5, HSPBAP1, ICOSLG, IDH2, IDH3A, IDO1, IFFO2, IFI16, IFI27, IFI30, IFI35, IFI44, IFI44L, IFI6, IFIH1, IFIT1, IFIT2, IFIT3, IFIT5, IFITM1, IFITM3, IFRD1, IFT70A, IGF1R, IKBIP, IL15RA, IL1RAP, IL1RN, IL27, IL4I1, INAFM1, INCENP, INKA2, INPP5K, IPO4, IQGAP2, IRF7, IRF8, IRF9, IRS2, ISG15, ISG20, ISOC2, ITGB4, ITSN2, JAK2, KAT7, KCNG1, KCTD10, KCTD14, KCTD20, KDM1B, KDM7A, KIAA0040, KIAA0319, KIAA1958, KIF19, KIF21A, KIF27, KIF9, KIFC3, KLF3, KLF7, KLHDC2, KLHDC7B, KLHDC8B, KLHL28, KLHL6, KLHL7, KLK1, KLRB1, KLRC1, KLRC2, KLRC3, KLRC4, KLRD1, KLRF1, KLRK1, KMO, KPTN, KYNU, LAIR1, LAMP3, LAP3, LARGE1, LASP1NB, LAT2, LDLR, LGALS1, LGALS2, LGALS3BP, LGALS9, LGR6, LIAT1, LILRA3, LILRB1, LILRB4, LIN37, LIX1L, LMNB1, LMO2, LSG1, LTB, LTBP3, LY6E, LY6G5C, LZTR1, MAD2L1BP, MAFB, MAP1LC3A, MAP2K7, MAPK13, MAPKAP1, MAPRE1, MARCO, MASTL, MATCAP1, MATK, MCF2L2, MDFIC, MDK, MEGF6, METTL2A, MEX3C, MGA, MGRN1, MICAL2, MILR1, MMP25, MOB1A, MOV10, MPDU1, MPEG1, MPV17, MPZL3, MR1, MRC2, MS4A1, MS4A7, MSL1, MT2A, MTFMT, MTHFD1, MTURN, MVP, MX1, MX2, MXI1, MYBL1, MYD88, MYL12B, MYO7B, MZB1, MZT2B, NADK2, NAGK, NAGPA, NAP1L4, NAPA, NARF, NCAM1, NCF1, NDUFA11, NECAP2, NECTIN2, NEK7, NEK8, NEO1, NFKBIE, NFXL1, NGFR, NIBAN2, NIBAN3, NIPAL4, NKG7, NLRC3, NOD2, NOS1AP, NPC2, NPL, NR4A1, NRN1L, NSD3, NTNG2, NUDT5, OAS1, OAS2, OAS3, OASL, OGFR, OR10K1, OR4D1, OR52H1, OR52K1, OR5K1, OR6C75, OR6X1, P2RY6, P3H3, PABPC4, PARP10, PARP11, PARP12, PARP14, PARP9, PATJ, PAX5, PAXX, PCBP2, PCDH1, PCMTD2, PDGFD, PDIA4, PDSS1, PDZD4, PEA15, PGAP1, PGK1, PHF10, PHF11, PHF20L1, PHKB, PHLPP2, PIAS2, PIAS3, PIGX, PIK3AP1, PIK3CB, PIK3R2, PKP4, PLA2G12A, PLA2G4C, PLAC8, PLAGL2, PLCH2, PLEKHA3, PLEKHG1, PLEKHG3, PLEKHO1, PLIN5, PLSCR1, PMEPA1, PML, PNMA1, PNPT1, POLE4, PORCN, PPARGC1B, PPFIA1, PPM1K, PPP1R11, PPP3CA, PPTC7, PRDM2, PRKCA, PRKCE, PRKDC, PRLR, PRPF38B, PRR13, PRRT4, PSMA1, PSMB9, PSME1, PSME2, PTCH1, PTGDR, PTPN22, PTPN4, PTPRK, PWWP2A, PXYLP1, PYM1, RAB11FIP3, RAB11FIP5, RAB13, RAB20, RAB22A, RAB30, RAB39B, RAB3IL1, RAB3IP, RAD51C, RANGAP1, RAP1GAP, RAPGEF4, RAPGEFL1, RASGEF1A, RASGEF1B, RCC1L, RELB, RELL1, RENBP, RFFL, RFX5, RGCC, RGL1, RGS2, RHBDF2, RIGI, RIN1, RIN2, RIPK3, RMND5A, RNF103, RNF114, RNF125, RNF130, RNF213, RNH1, RPL11, RPL21, RPL23, RPL27, RPL4, RPL6, RPS11, RPS3A, RRAS, RSAD2, RSL1D1, RSPH14, RSPH9, RTF1, RTP4, RUBCN, RUFY4, RUNDC3A, S100A6, S100P, SAMD4A, SAMD9, SAMD9L, SAMHD1, SAP30BP, SCARB2, SCD, SCO2, SDC2, SDC3, SDSL, SEC14L1, SEC61A2, SEH1L, SEMA4C, SEMA6C, SERPINB9, SERPING1, SESN1, SESN2, SFMBT2, SGK1, SGSM1, SH2B2, SH3RF1, SH3TC1, SHFL, SHISA5, SHTN1, SIGLEC1, SIGMAR1, SIK2, SIL1, SLAMF6, SLC1A3, SLC25A1, SLC25A51, SLC27A3, SLC2A1, SLC2A4RG, SLC2A6, SLC2A8, SLC35A4, SLC35F6, SLC39A11, SLC3A2, SLC43A1, SLC49A3, SLC4A4, SLC5A3, SLC5A6, SLC6A12, SLC6A9, SLC7A7, SLCO4C1, SLFN11, SLFN5, SMAD7, SMG6, SMURF2, SNX1, SNX30, SOCS3, SP100, SP110, SP140, SPAG9, SPATS2L, SPCS3, SPIB, SPIC, SPINK8, SPN, SPP1, SPTLC2, SPTSSB, SQLE, SRC, SREBF2, SRGAP2, SRGAP2B, SRPK2, SRRT, SRSF8, SSBP3, ST3GAL5, ST6GALNAC6, STAC3, STAP1, STAT1, STAT2, STK39, STOML1, STXBP5, SWAP70, SWSAP1, SYNGR2, SYTL2, TAB3, TBC1D8, TBCD, TBKBP1, TBL1XR1, TBX21, TCF4, TCL1A, TCL1B, TCN2, TCTA, TDRD7, TENM1, TEP1, TERF2IP, TFDP2, TFEC, TFIP11, TGFBR3, TGIF2, THAP12, THOC6, TIMELESS, TIMM10, TIMM13, TINF2, TIPE1, TLR7, TM9SF1, TM9SF4, TMED9, TMEM106A, TMEM106C, TMEM117, TMEM120A, TMEM123, TMEM150B, TMEM171, TMEM176A, TMEM176B, TMEM205, TMEM255A, TMEM268, TMEM60, TMX4, TNF, TNFRSF10A, TNFSF10, TNFSF13, TNFSF13B, TNFSF4, TNS3, TOMM34, TOPORS, TOR1B, TP53INP2, TRERF1, TREX1, TRIM14, TRIM21, TRIM23, TRIM26, TRIM38, TRIM40, TRIM44, TRIM5, TRIM6, TRPM6, TRPV4, TSC22D3, TSEN54, TSFM, TSPAN4, TSPOAP1, TTC21A, TTC7A, TUBA1B, TUBE1, TUBG2, TUNAR, TWSG1, TXK, TYMP, UBE2E3, UBE2H, UBE2L6, UBL3, UBQLNL, UBR4, UBR7, ULK3, UNC93B1, USP18, USP32, USP53, UTP14C, UVSSA, VAMP5, VIPR1, VIT, VMA12, VPREB3, VPS4A, WARS1, WASF1, WDFY1, WDR26, WDR77, WEE1, WSB2, XAF1, XPC, XPO7, YKT6, YPEL5, ZBP1, ZBTB1, ZBTB16, ZBTB38, ZC3H12A, ZC3HC1, ZCCHC2, ZDHHC12, ZFPM1, ZKSCAN1, ZKSCAN8, ZNF174, ZNF286A, ZNF32, ZNF33A, ZNF483, ZNF606, ZNF692, ZNF70, ZNF780A, ZNF839, ZNF853, ZNFX1, ZRANB1
